Gene lists read by software from the paper's tables and supplementary files (Rummagene). Names were converted to human gene symbols, whatever the organism studied; row order is not kept.

Genes (12): IL18, CXCL10, CCL3, MMP1, CCL19, LBP, FABP4, KLK5, ANGPTL4, CXCL5, IL15, LEP
Column: 13075_2024_Article_3317.nxml-Table_1-Unnamed_0

Genes (44): PXDN, SERPINE1, THBS1, SERPINA3, DNAH17, UNC13A, PLA2G2A, SRPX, PDE3B, HP, RBP4, SLC2A3, CIDEC, GLIS3, CLEC18A, LIPE, FOS, ADIPOQ, C1QB, SAA2, HLA-E, ME1, MME, PDK4, CXCL8, LBP, AOAH, FRMPD1, PLIN1, FABP4, CR1, HK3, EGFL6, MGAM, SCN2A, LPL, LHX6, MUC12, G0S2, TGM2, HAPLN3, LTF, MT1M, PCARE
Column: 13075_2024_3317_MOESM4_ESM.xlsx-IgAV_vs_HC-Unnamed_0; 13075_2024_3317_MOESM4_ESM.xlsx-IgAV_vs_HC-ENSEMBL

Genes (47): AOAH, PDK4, HK3, CLEC18A, FABP4, HP, HAPLN3, G0S2, LBP, EGFL6, PXDN, SRPX, MGAM, CR1, GLIS3, SERPINA3, SLC2A3, SOD2, LIPE, HLA-E, ADIPOQ, FOS, PDE3B, MT1M, THBS1, UNC13A, LILRA6, PLIN1, SCN2A, ME1, HLA-DRB1, FRMPD1, PLA2G2A, CXCL8, SERPINE1, C1QB, LHX6, DNAH17, MUC12, PCARE, LPL, TGM2, CIDEC, LTF, MME, RBP4, SAA2
Column: 13075_2024_3317_MOESM4_ESM.xlsx-IgAV_vs_HC-symbol

Genes (456): MYH1, LRRC49, MSMO1, HP, CHMP4C, NEDD4L, GCNT4, PAQR7, LCN10, IFITM2, AKR1C1, IFITM3, COL15A1, PRSS23, COL4A1, ST6GAL1, CRABP1, ADIPOQ, FAAH2, SLC37A2, SMPD3, PALM2AKAP2, CALML3, PFKFB3, TMEM45B, TMPRSS13, TMEM86A, LCE1C, IL2RB, PDE2A, HMGCS1, ACAT2, PRODH, RGS5, MSMB, EGFL6, PDE1C, OVCH2, CLEC2A, HOXB3, NANOGP8, DRAM1, HPGD, LCE2A, NTN4, SPRR2E, TEK, CD36, SCN2A, SEMA3G, SDR9C7, TGFB3, SORD, CADPS2, QTGAL, RPS6KA6, CSTA, KCNK5, MCAM, DOK1, KLK8, PDE3B, AOAH, PARVA, FABP7, GUCY1B1, MUC12, LIPK, VSIG4, FOSB, RASGRF2, MYO15A, PRKD1, UCKL1, GJB3, CNTN4, NCCRP1, PKN1, LCE2B, POU3F1, ZNF98, MT2A, RBP4, CTSL, H2BC17, CMKLR1, ATP13A4, FTH1, PRG4, ATP10B, DPY19L2, CDC20, TGM2, SPINK5, SACK1C, TOP2A, NTF3, ITGB3, A4GALT, IGSF10, ATG9B, SLC39A2, NCF1, CD300LG, SERPINE1, SRGN, BPIFC, CLDN4, RGMB, ZDHHC11B, CDH11, SLC26A2, BCAT1, SLC20A1, C1QC, ATAD3B, EDNRA, XG, PDK4, G0S2, GRB14, INHBB, ALOX12B, HSPA12B, MANF, SLC4A7, LPL, NECAB3, ADAMTSL4, SP6, GABRP, KDR, FGD3, ITGA7, AIFM2, CCDC3, ADAMTS5, MSR1, PXDN, NUAK2, TINCR, FABP4, CLEC18A, LY6E, RNF166, GALNT15, FHOD1, COL11A2, RASGRP3, PLIN1, ADCY1, PCDH15, SLFN11, HTRA3, ELOVL4, MTF1, PLCH2, PLCH1, THBS1, UNC13A, SPP1, TNS3, TGFBR2, TUBB1, COL6A3, ARHGAP6, WFDC5, TSPAN12, KLK5, SMAD6, MOB4, LSM1, GPX3, SH3TC1, GAN, CERS3, H2AC11, KPRP, ECM1, RDH13, TUBA4A, ME1, PF4, SCN7A, APBB1IP, RBPMS, MME, FERMT2, ACACB, CYP4F22, UBASH3B, CHRNA7, CRNN, KLK7, CNTN1, RGCC, TIMP3, ICAM1, SERPINA12, CYBB, ERICH6, BTC, DUS3L, NR2F2, ANGPTL4, CLPTM1L, SOX18, HOXB7, FRMPD1, KPLCE, USP18, DBN1, DTNA, PSAPL1, OVOL1, CDH5, SLC1A5, MEGF10, STAB1, DDR2, FOS, LMCD1, TIMM10B, CAPS2, VWF, SLC16A6, BRI3BP, PTPRM, EBF2, XKRX, CFTR, LCE1B, SLC7A7, GGCT, CCDC69, SLC4A11, ASPRV1, GLIS3, SAMHD1, PCDHB9, NAPRT, FN3K, POSTN, SHANK3, CD99L2, FTL, HOPX, SRPX2, KLF7, DMPK, MLPH, CD1A, GRHL3, ESAM, PCSK6, CYP19A1, GOLGA8H, TLN2, TLCD1, GFPT2, CYSRT1, SYNE3, A2M, GBA1, TLR4, HK3, AOC3, AQP7, DHCR7, CDKL1, LCE1F, CR1, C3, PREX2, KRT80, PTGIS, SLC4A4, C7, PLIN4, UBXN11, SLC4A1, DHCR24, SCEL, FUT3, TBXAS1, SRPX, TCIRG1, FHL1, CXCL8, GCNA, C14orf132, ADAMTS9, ENG, FZD4, LCE2C, ACE, SERPINA3, SERPINB12, THSD4, LTF, FLT1, FHL5, NRCAM, FAM25A, ALOX12, PTPRB, KIF7, TAGLN, NPR1, MMP9, SFRP2, GJB4, UNC93A, FLG, TNNT1, COL4A2, CALML5, CDK18, EBF3, PLA2G2A, ELL3, HCAR3, H2AC13, ACP7, DOCK11, SYNJ2, SERPINB7, USP17L1, ABCC2, STAB2, TEPSIN, GPR87, HCLS1, CPVL, LIPN, RNASE7, NIPAL1, ALOXE3, ACER1, PAPSS2, C1QB, CD93, PDE3A, AKT3, MECOM, THEM5, PRICKLE1, FLG2, LORICRIN, PCARE, LCE2D, GLP1R, ELOVL1, ENTPD6, LAMA2, CNFN, GPC4, POF1B, UNC5B, KLHL18, PLAAT3, PPP1R9A, MGAM, PLEKHA4, DUSP14, ABCA12, AOX1, FGF7, LCE3D, LCE5A, FPGS, CYP2C18, GSDMA, ZEB1, VSIG8, GLRX, NOX4, RPTN, IL22RA1, ADAMTS1, IL34, MEST, H3C3, HLA-E, PDE11A, WNK4, FMO2, MGP, PLOD2, SHFL, PGA5, TLR6, SLC38A4, MT1A, PCDHAC2, SPOCD1, SRGAP2B, GOLGA8K, ELMOD1, CD209, SLC2A3, PROM1, LCE1E, NLGN4X, SAA2, BCL6B, SLC15A1, LHX6, CIDEC, SEMA3D, ANXA9, CD163, MT1M, USP6, KRTDAP, LBP, SYNPO, ZNF208, PRR5-ARHGAP8, DAB2, GPC3, PLCB4, DMKN, FMNL2, DNAH17, TMTC1, SULT1A3, TIMP1, LIPE, LCE1A, LAMP3, USP2, RP1, RAP1GAP2, HAPLN3, CYP27B1, ARHGAP42, PEAR1, NIPAL4, MARCHF3, UCP2, FAM156B, ZNF728, TIMP4, CST6, CDH19, DSC1, ITGB2, PCED1A, DRC3, ADGRV1, ZNF750, ATP1A1, CREG1, GGH, FADS3
Column: 13075_2024_3317_MOESM4_ESM.xlsx-IgAVN_vs_HC-Unnamed_0; 13075_2024_3317_MOESM4_ESM.xlsx-IgAVN_vs_HC-ENSEMBL

Genes (484): CREG1, TIMP3, KPLCE, H2BC17, LIPE, NRCAM, LCN10, AOX1, SORD, OBP2B, BTC, SRPX2, FUT3, HMGCS1, FERMT2, SHANK3, TMEM45B, SHFL, ALOX12, VWF, ACAT2, LPL, TPO, NECAB3, ANXA9, CPVL, LHX6, C1RL, UCP2, FAM156B, TLR6, NLGN4X, SPRR2E, SFRP2, PLAAT3, CDH11, H3C3, MANF, PLEKHA4, LTF, ASPRV1, CLSTN3, SPINK5, DGKD, FAM25A, EBF2, SRGAP2B, PCDHB9, MSMO1, SLC7A7, CRABP1, LAMP3, COL15A1, ZNF676, PDE2A, HP, TUBA4A, OR2A7, TLN2, KPRP, SEMA3D, CST6, SOD2, NTF3, TNNT1, HSPA12B, TNXB, ADAMTS5, SEMA3G, ENG, ARHGAP6, DUS3L, BCAT1, UNC5B, SLC1A5, THEM5, RGMB, CYP2C18, PTPRM, POF1B, MGAM, ME1, AIFM2, CSTA, SLC4A7, HCAR3, CYP27B1, LCE1C, DOK1, SYNPO, ADIPOQ, MT1A, AOC3, HLA-DRB1, KDR, DNAH17, CALML5, GOLGA8H, TEK, GPC4, STAB1, RBP4, LRRC49, CD163, DDR2, KIF7, UBXN11, CNTN1, FPGS, SAA2, PLA2G2A, NAPRT, IGSF10, CD36, RP1, PLCH2, SERPINA12, CIDEC, DBN1, TLR4, PTGIS, C1QB, CALML3, BCL6B, RAP1GAP2, DMKN, RBPMS, SLC4A4, KCNK5, GALNT15, NANOGP8, PLIN1, GRHL3, DRAM1, GCNT4, PSAPL1, LSM1, ZNF98, PTPRB, NIPAL4, RGS5, PROM1, SLC16A6, ITGB3, MLPH, ZNF208, MT1M, OVCH2, COL4A2, A2M, UCKL1, ACACB, BRI3BP, FABP7, SLC39A2, SRGN, PREX2, LCE2D, NR2F2, SLC4A1, CDK18, SPDYE16, HOPX, SLC20A1, GOLGA6L9, PFKFB3, CLEC2A, LCE2A, TIMM10B, CHMP4C, GPR87, PDE3A, CERS3, MECOM, CD209, MYO15A, NEDD4L, USP2, VPS52, DTNA, MYH1, SERPINE1, ATP1A1, PALM2AKAP2, NIPAL1, LY6E, ESAM, FLG, SAMHD1, SCEL, GLIS3, CD99L2, GJB3, ECM1, IL34, CYP19A1, ZNHIT3, ATAD3B, KRTDAP, CDC20, GPC3, EDNRA, APBB1IP, SRPX, STAB2, ABCC2, GPX3, ZDHHC11B, ITGA7, GRB14, RASGRP3, SYNJ2, CNTN4, CYBB, FRMPD1, FOSB, C14orf132, RDH13, TMTC1, FADS3, TGM2, TMEM86A, PLCH1, ATP13A4, ELOVL1, KRT80, TUBB1, ZNF728, OVOL1, LCE2C, FTL, COL4A1, ATG9B, CDH5, TBCD, TOP2A, PDE3B, PRKAR2B, NOX4, MEST, TIMP1, H2AC11, DHCR7, PRG4, RPTN, SULT1A3, CCDC69, SDR9C7, NTN4, GBA1, DRC3, FLT1, FZD4, UNC93A, ERICH6, CYSRT1, PARVA, CLPTM1L, NPR1, MGP, GJB4, MOB4, CD1A, ADAMTS1, ACP7, PAPSS2, CDH19, GLRX, UNC13A, TMPRSS13, DPY19L2, GAN, ZEB1, MT2A, PKN1, DUSP14, ADAMTS9, GFPT2, FHL1, TLCD1, CDKL1, ADGRV1, FCGBP, ABCA12, SLC15A1, ACER1, QTGAL, TNNI2, MSR1, EGFL6, MSMB, FGF7, SACK1C, PDK4, GUCY1B1, PRSS23, A4GALT, SERPINB12, REC8, MME, SP6, CRNN, ENTPD6, BPIFC, AQP7, FABP4, SLFN11, C7, CADPS2, TEPSIN, GABRP, MARCHF3, ANGPTL4, VSIG4, MTF1, PLIN4, LCE1E, CCDC3, LCE1B, SLC38A4, RPS6KA6, ALOXE3, GOLGA8K, TIMP4, SLC4A11, TGFBR2, HOXB7, POU3F1, SERPINA3, CFTR, WFDC5, SOX18, FLG2, LCE1A, ELOVL4, PLCB4, ADAMTSL4, RASGRF2, FTH1, ITGB2, PRKD1, GOLGA8N, PCSK6, TAGLN, KLHL18, TCIRG1, CTSL, THBS1, PRODH, SLC37A2, FMNL2, GCNA, LCE1F, CAPS2, RNF166, ZNF750, XKRX, NUAK2, TSPAN12, MMP9, TBXAS1, UBASH3B, AKR1C1, TGM1, USP17L1, MUC6, HOXB3, HTRA3, THSD4, IL2RB, COL11A2, ST6GAL1, LAMA2, EBF3, KLK8, PCED1A, SPP1, G0S2, CLDN4, LCE5A, SLC26A2, CHRNA7, SLC2A3, FGD3, ELMOD1, CD300LG, RNASE7, CR1, CYP4F22, KLK5, CALB2, PCARE, LMCD1, DMPK, PGA5, PEAR1, PDE11A, PCDHAC2, FOS, PPP1R9A, HK3, H2AC13, PAQR7, LILRA6, CD93, ELL3, MCAM, SH3TC1, C3, CLEC18A, PCDH15, USP18, SMPD3, ALOX12B, ACE, CXCL8, IFITM2, INHBB, PDE1C, POSTN, XG, LORICRIN, FHL5, SYNE3, CMKLR1, NLRP10, FHOD1, PF4, MEGF10, HPGD, TINCR, HAPLN3, PXDN, DSC1, GGCT, DAB2, SPOCD1, FMO2, IFITM3, PLOD2, LIPN, TNS3, SERPINB7, GABBR1, ICAM1, ATP10B, ADCY1, SMAD6, FAM25C, IL22RA1, PRR5-ARHGAP8, USP6, FN3K, AKT3, LBP, AOAH, HCLS1, GLP1R, MUC12, FAAH2, GSDMA, ARHGAP42, LIPK, KLK7, CNFN, NCF1, SCN7A, KLF7, SCN2A, TGFB3, LCE2B, LCE3D, DHCR24, HLA-E, RGCC, C1QC, GGH, COL6A3, DOCK11, HLA-B, VSIG8, PRICKLE1, NCCRP1, WNK4
Column: 13075_2024_3317_MOESM4_ESM.xlsx-IgAVN_vs_HC-symbol

Genes (31): WIF1, STAB2, LOC102724594, SAA2, FREM2, LPL, CIDEC, ECM2, THBS1, TYMP, FABP7, WDR81, UBD, OR5P3, MT1M, ZNF780A, MT2A, HLA-E, UNC13A, SOCS3, PLA2G2A, ELN, ME1, CDH3, LGALS7B, FOS, ZNF512, SERPINE1, GNL1, NAIP, COL14A1
Column: 13075_2024_3317_MOESM4_ESM.xlsx-sl-IgAV_vs_HC-Unnamed_0; 13075_2024_3317_MOESM4_ESM.xlsx-sl-IgAV_vs_HC-ENSEMBL

Genes (41): MT2A, SAA2, WDR81, FREM2, ZNF512, FABP7, MAP4K1, LOC102724594, HLA-E, HLA-DQB1, NAIP, OR5P3, ABCF1, THBS1, ME1, ECM2, STAB2, WIF1, UBD, PLA2G2A, GOLGA6L10, CDH3, ZC3H3, HLA-DQA1, LENG1, ELN, MT1M, LGALS7, SERPINE1, HLA-DQB2, UNC13A, GNL1, MT-ND2, CIDEC, FOS, COL14A1, HLA-DPB1, SOCS3, ZNF780A, LPL, TYMP
Column: 13075_2024_3317_MOESM4_ESM.xlsx-sl-IgAV_vs_HC-symbol

Genes (122): ANKRD10, PLEK2, S100A7A, GABRP, LIFR, SLURP1, SLAMF1, UBD, EBF1, CCDC69, PDZK1IP1, PDE2A, MANF, AQP7, KALRN, TPM2, TNS3, BBS9, AKT3, LEPR, ACACB, KRTDAP, ZNF208, DTNA, MLPH, NPIPA3, CERS3, LRRC49, ZEB1, AOC3, KIF26B, ACTG2, CD151, MTF1, PTPRM, GGH, FAAH2, RANBP17, CNFN, CFAP298-TCP10L, TMX4, ZNF266, SCN7A, PARVB, NAPRT, EPB41L2, ITGA7, HIGD1A, SYNM, SULT1A3, VAX2, TOP2A, TAGLN, RCAN1, ACTA2, NCF1, BTK, FRS3, MSR1, DIXDC1, ADAM33, ZBTB16, FRMD3, PDZRN3, USP6, C6orf136, MYH11, FHL1, LCE3D, ZNF510, MAMDC2, DPYSL3, SULT1A4, RRN3, TBX3, RBPMS, RAB8A, PCSK6, GOLGA6L6, PRKAG2, HIBADH, SLC16A1, CYP2C18, PWWP3A, SPRR2E, ZNF69, MERTK, ABLIM3, HEPH, USP17L1, CLPTM1L, DERL1, LPL, DDR2, RASA4B, IRAG1, PRKD1, FADS1, TBX15, MUCL1, TIMP3, CYP27A1, LPIN1, NEK3, TRIM2, GPC6, SEMA3G, ANK1, ACSS3, PTBP2, GPR15LG, ADAMTS7, MOCS1, GGCT, KIF18A, TENM3, CROCC, RGS11, PNLIPRP3, MNMIP1, PDK4, ENTPD1
Column: 13075_2024_3317_MOESM4_ESM.xlsx-IgAVN_vs_sl-IgAV-Unnamed_0; 13075_2024_3317_MOESM4_ESM.xlsx-IgAVN_vs_sl-IgAV-ENSEMBL

Genes (132): HEPH, PTBP2, ADAM33, ANK1, HLA-DQA1, MYH11, GOLGA6L9, HIGD1A, DPYSL3, SEMA3G, TPM2, DIXDC1, TMX4, GGH, FHL1, ADAMTS7, UBD, DTNA, ZNF266, RRN3, PRKAR2B, ACSS3, MAMDC2, PINX1, CYP2C18, ANKRD10, DDR2, TBX15, ZNF510, PRKD1, RBPMS, NPIPA3, S100A7A, NCF1, MLPH, AKT3, ACTG2, TNNI2, KIF26B, FAAH2, RASA4B, CLPTM1L, FRS3, SLURP1, CLDN7, GGCT, CALB2, ZEB1, CCDC69, RCAN1, RGS11, FRMD3, ABLIM3, ZBTB16, PARVB, C6orf136, SLAMF1, KIF18A, USP17L1, PTPRM, LRRC49, GPR15LG, MANF, CYP27A1, PCSK6, ACACB, SULT1A4, ZNF208, RANBP17, MNMIP1, BTK, BBS9, PDZK1IP1, LPL, VAX2, SCN7A, ZNF69, SYNM, CD151, NEK3, MOCS1, CFAP298-TCP10L, PLEK2, CROCC, MUCL1, AQP7, KALRN, USP6, MERTK, KRTDAP, RAB8A, MSR1, SULT1A3, TAGLN, SPRR2E, ZNF66, PDZRN3, LEPR, PRKAG2, TIMP3, GPC6, IRAG1, HLA-B, ACTA2, AOC3, TENM3, NAPRT, DERL1, SLC16A1, TOP2A, TNS3, PDE2A, PWWP3A, LPIN1, PNLIPRP3, CERS3, TRIM2, LIFR, LCE3D, ITGA7, MTF1, HIBADH, CNFN, PDK4, ENTPD1, MAP4K1, FADS1, GABRP, TBX3, GOLGA6L6, EPB41L2, EBF1
Column: 13075_2024_3317_MOESM4_ESM.xlsx-IgAVN_vs_sl-IgAV-symbol

Paper: PMC11010360
